Paper: PMC10924105
Gene lists read by software from the paper's tables and supplementary files (Rummagene). Names were converted to human gene symbols, whatever the organism studied; row order is not kept.

Column: 41467_2024_46135_MOESM1_ESM.pdf-13-Unnamed_1
Genes (7): ERN1 FURIN DDIT3 ATF6 ATF4 GAPDH ASGR1

Column: 41467_2024_46135_MOESM1_ESM.pdf-14-Antibody
Genes (9): CYP2E1 ATP1A1 ATF6 FURIN DDIT3 ATF4 LAMP1 ERN1 ASGR1
